Source: Rummagene, which extracts columns of genes from supplementary tables. Genes are given as human symbols even where the study used another organism, and not in the table's order.

Genes (14): APLN, APLNR, ESRRB, FOSL1, FOSL2, GAPDH, JUN, JUND, OTX2, POU5F1, PRDM14, SOX2, TBX3, VDR
Column: v1.xml-Table_1-Oligonucleotides

Paper: PMC13519551
